Paper: PMC6354904 (part 1 of 6)
Gene lists read by software from the paper's tables and supplementary files (Rummagene). Names were converted to human gene symbols, whatever the organism studied; row order is not kept.

Column: 125_2018_4612_MOESM3_ESM.xlsx-DE-Ensembl_ID
Caption: was negative for all contrasted stages, the gene was assigned to iPSCs (ESM Table **5**)  (XLSX 627 kb)
Genes (994): AADAT ABCC4 ABCD4 ABHD11 ABHD3 ABITRAM ACKR3 ACOX3 ACOXL ACSM4 ACSS3 ACTG1 ADAM19 ADAMTS18 ADCY10 ADD1 ADGRF4 ADGRG7 ADPGK ADPRH AFF1 AFF4 AGAP4 AGFG2 AGPAT3 AGPAT4 AIM2 AIRE AJAP1 AKAP13 AKIP1 AKNAD1 ALAD ALG1L2 AMBRA1 AMFR AMOTL1 AMOTL2 ANG ANGPTL2 ANK2 ANKAR ANKDD1A ANKRD13A ANKRD26 ANKRD6 ANO2 ANO4 AP4M1 APBB3 APC APCDD1L APLNR APLP2 APOBEC3F APOBEC3G APOC1 APOE APOL3 APOLD1 ARHGAP40 ARHGAP42 ARHGAP5 ARHGDIG ARHGEF11 ARHGEF2 ARHGEF4 ARID4A ARL4D ARL6IP1 ARL8A ARL8B ARMC7 ARRB1 ASB5 ASH2L ATF3 ATL2 ATOSB ATP11A ATP6V0E1 ATP6V1D ATP8B1 ATPAF2 ATXN7L3B AVEN AXIN2 B3GNT2 B3GNT4 B4GALNT3 B4GALT4 BACH2 BAG3 BATF3 BCAP29 BCAR3 BCL7C BDKRB2 BHLHE22 BIK BLOC1S6 BMP2 BMP4 BMP7 BMPR2 BNIP3 BRF2 BRME1 BRSK1 BSPRY BST2 BTBD6 C13orf42 C16orf46 C1QTNF1 C1QTNF4 C1orf115 C21orf91 C2orf92 C3 C8orf48 CA2 CABS1 CACHD1 CACNA2D4 CALCR CAMKK2 CAMKMT CAP2 CAPN12 CAPN13 CAPNS1 CASP7 CAVIN3 CBLN3 CC2D1B CCDC102A CCDC141 CCDC167 CCDC170 CCDC171 CCDC177 CCDC63 CCDC71L CCDC81 CCDC90B CCDC92 CCDC97 CCKBR CCL2 CCNG1 CCNO CCPG1 CD300E CD63 CD70 CD80 CDC42EP1 CDH2 CDH20 CDK17 CDKN1B CDKN2C CDRT4 CELF2 CELSR1 CEP19 CEP192 CEP55 CEP70 CEP89 CER1 CERS5 CFAP36 CFAP410 CFAP95 CFLAR CHD3 CHFR CHST14 CLDN11 CLDN16 CLEC14A CLMP CLN8 CLTB CLVS2 CMTM3 CNGA4 CNNM4 CNTNAP2 COL13A1 COL23A1 COL4A3 COL4A4 COL5A1 COL5A2 COL6A1 COL6A2 COL8A1 COLEC12 COMMD8 COXFA4L2 CPD CPZ CRABP2 CRB3 CRIPTO CRX CSGALNACT2 CSRNP1 CTBS CTDSP1 CTF1 CTSV CWC27 CXCR4 CYB5R2 CYGB CYP26A1 CYP27A1 CYP3A43 DAAM1 DAB1 DACT2 DBNDD2 DCAF5 DCAF6 DCLK3 DCPH1 DCTN1 DDHD1 DDIT4L DENND2B DENND5A DERA DGAT2 DIABLO DIO3 DIPK1A DISC1 DLC1 DMBX1 DMRTA2 DNAJB2 DNAJC1 DNAJC15 DNAJC28 DNAL4 DOCK3 DPCD DPY19L3 DRC11 DRD1 DSCAM DTNA DTWD2 DUSP10 DUSP4 DYNC1I1 DZANK1 EBF3 ECM1 EFCAB14 EFCAB8 EFHD2 EFNA5 EGF EHHADH EID3 ELMO1 ELMOD2 ELOVL2 EMB ENPEP ENSA ENTPD4 ENTPD6 ENTPD7 EOMES EPB41L4A EPCAM EPHA2 EPHB3 EPSTI1 ERBB4 ERICH2 ERVH48-1 ERVW-1 ETS2 ETV3 ETV3L EYA1 EYA2 FAM167A FAM171A2 FAM174B FAM177A1 FAM184A FAM20A FAM89A FBN3 FBXO10 FBXO34 FBXW4 FERMT2 FES FGF10 FGF17 FGF20 FGF8 FHIP1B FJX1 FKBP9 FLNB FLVCR1 FLVCR2 FMN2 FNDC4 FOXG1 FOXH1 FOXI1 FOXI2 FOXN4 FOXQ1 FPGT FREM1 FREM3 FRS3 FSCN1 FSHR FST FUOM FUT2 FUT8 FZD5 FZD8 GAB1 GAB2 GADD45B GADD45G GALNT10 GALNT17 GAPT GARIN1B GAS2L1 GATA6 GATM GDNF GET1 GID4 GJA1 GLCCI1 GLCE GLIPR2 GLRX GLT1D1 GM2A GMPR GNAL GOLGA8A GOLGA8B GPA33 GPATCH11 GPC6 GPM6A GPR108 GPR135 GPR137 GPR151 GPR161 GPR183 GPR37 GPR39 GPR75 GPR78 GPSM2 GRAMD1B GRB10 GREB1 GREM2 GRIK3 GRIN3B GRIP1 GRM2 GRN GRP GSC GSTO1 GTF2H5 HACD1 HAS2 HDAC5 HEBP2 HEMK1 HIGD1A HLA-DRB1 HLX HMGA2 HOMER2 HOXD13 HS1BP3 HS6ST1 HSBP1L1 HSPA1L HTR1E ICOSLG IER3 IFITM1 IFITM3 IFT43 IFT70A IGFBPL1 IKZF5 IL17RA IL18R1 IL1A IL33 IL33R IL7R INPP4A INPP5E INPPL1 IPCEF1 IQCH IQCK IRS2 ISG15 ISG20 ISM1 ITGA5 ITGA8 ITGA9 ITGB3 ITGB5 ITPKB ITPRID1 ITPRIPL2 JAK2 JAKMIP3 JCAD JKAMP JOSD2 JUND KANSL1L KCNE2 KCNF1 KCNG1 KCNH8 KCNK1 KCNK12 KCNV2 KCTD15 KIAA0825 KIFC3 KIT KLF11 KLF5 KLF6 KLF7 KRAS LAMA4 LAPTM4A LAPTM4B LCA5 LCA5L LCMT2 LDLRAD3 LEFTY1 LEFTY2 LGALS12 LGR5 LHFPL2 LHX9 LIMS2 LMBRD1 LMCD1 LMF2 LMLN LMNTD1 LOX LRAT LRATD2 LRIG3 LRIT3 LRRC2 LRRC3 LRRC8B LRRN1 LY6E LYPD2 MACROH2A2 MAGI3 MAML3 MAN1A2 MANEA MANF MAPK10 MAPK7 MARCHF11 MARCHF3 MATN3 MBD1 MCC MCCC1 MCF2L2 MDGA2 ME2 MEIS3 MEPCE MERTK MFAP3L MFAP4 MFSD11 MGMT MGST2 MIXL1 MLYCD MOBP MOK MRAP2 MRPS6 MSH4 MSR1 MSRB2 MTUS1 MVB12A MXI1 MYADM MYCT1 MYL4 MYL5 MYL6 MYL7 MYL9 MYLK3 MYO1B MYOCD MYORG MYRIP NCR1 NCSTN NDEL1 NDRG4 NEBL NECAP2 NECTIN2 NEDD9 NEK7 NETO2 NFAT5 NFATC1 NFKBIA NHLH2 NIPA1 NKIRAS2 NMRK1 NODAL NOG NOL3 NOTCH3 NOTUM NPAS1 NPC2 NPIPB4 NPIPB5 NPL NPPB NRG1 NRP2 NRTN NSUN3 NT5DC3 NTN1 NTN4 NUDT4 NUDT4B NXN NXPH4 OBSCN ODAD2 OLFML2A OPRL1 OPTN OR52A1 OR5P2 OTX2 OVCH2 OXTR P3H2 P4HA1 PACS1 PAG1 PALLD PAN3 PAQR5 PAQR7 PARD3 PAX7 PAX9 PBX2 PCDH10 PCP4L1 PCTP PDCL3 PDE10A PDIA2 PDLIM5 PDLIM7 PDP1 PDYN PDZK1 PDZRN4 PERP PFKL PGAP1 PGLS PHACTR2 PHF23 PHF24 PHOSPHO1 PICALM PIGQ PIK3CB PIP4K2C PIP5K1B PKHD1 PKHD1L1 PKM PKP2 PLAAT5 PLAC9 PLAUR PLCD1 PLCE1 PLCG2 PLCXD3 PLEKHG2 PLEKHM3 PLOD2 PLPP1 PLPP4 PLRG1 PLSCR1 PLSCR4 PLXNA4 PMEPA1 PMP22 PNPLA3 POMGNT1 POPDC3 POTEC PPARGC1A PPFIBP1 PPIC PPM1K PPM1M PPP1R16A PPP1R16B PPP1R21 PPP1R3B PPT2 PRDM1 PRDM11 PRDX5 PREX1 PRIMA1 PRKCQ PRLR PRMT2 PRND PRSS51 PSMD9 PTGES3L PTGFR PTGR1 PTPRD PTPRM PXDN PXYLP1 PYCR2 RAB17 RAB18 RAB25 RAB6D RAD54L2 RADIL RALB RAP2A RASSF8 RBKS RBM20 RBM24 RBMS1 RCOR3 REEP4 REP15 RFXANK RGMA RGMB RGS16 RGS8 RHOBTB3 RHOC RHOD RHPN2 RIBC2 RIOK3 RIPK2 RNF11 RNF125 RNF130 RNF152 RNF170 RNF19A RNF215 RNF227 RNPEPL1 ROR2 RPRM RPS6KC1 RRAGC RRP9 RSPRY1 RTKN RTN4RL1 RUFY1 RXRG S100A13 S100A16 S100Z S1PR3 SACK1H SACM1L SALL4 SAMD3 SDC3 SDCBP SEC14L2 SEC22A SEL1L SEMA3A SEMA3E SEMA5A SEMA5B SEMA6D SERAC1 SERHL2 SERINC3 SERPINB9 SERTAD3 SETD7 SFRP1 SGSH SH3BGR SH3BP4 SH3BP5 SH3PXD2A SH3RF1 SHB SHE SHISA2 SHISA6 SHISAL2A SHISAL2B SIX3 SKIDA1 SLC13A3 SLC16A13 SLC16A3 SLC16A5 SLC1A1 SLC1A2 SLC22A15 SLC25A24 SLC25A29 SLC25A48 SLC26A11 SLC2A14 SLC2A3 SLC34A2 SLC35A3 SLC35F3 SLC35F6 SLC36A1 SLC36A2 SLC38A7 SLC39A8 SLC3A2 SLC46A3 SLC49A4 SLC4A2 SLC5A9 SLC6A1 SLC6A20 SLC71A2 SLC7A5 SLC9A9 SLFN5 SLU7 SMAD2 SMARCD3 SMG6 SNX14 SNX16 SNX25 SNX7 SOCS2 SOCS3 SORCS1 SOX10 SOX17 SOX18 SOX30 SPATA2L SPATA6 SPMIP4 SPPL2A SPRED2 SPRING1 SPRY2 SPSB1 SPSB2 SRC SRGAP2B SSUH2 ST3GAL2 ST3GAL5 ST6GALNAC2 ST8SIA1 ST8SIA4 ST8SIA6 STAC3 STC1 STEAP1B STRN3 STT3B STX3 STX5 STX8 SUCO SULF2 SUMF2 SUPT7L SWT1 SYNE3 SYNM SYS1 SYT10 TAGLN TAGLN2 TBC1D12 TBC1D9 TBL2 TBR1 TBXAS1 TCHH TCN2 TCP11L1 TCTN3 TDRD7 TENM4 TESC TGFB1 TGFB1I1 THBD TIGD2 TIMP3 TIPARP TLE2 TLK2 TM9SF1 TMED4 TMEM106A TMEM107 TMEM116 TMEM123 TMEM131 TMEM134 TMEM150C TMEM179B TMEM185B TMEM200B TMEM219 TMEM221 TMEM229A TMEM234 TMEM250 TMEM260 TMEM35B TMEM38B TMEM43 TMEM50B TMEM63A TMEM74 TMEM87B TMEM88 TMPRSS11E TMSB10 TMTC1 TNC TNFAIP8 TNFRSF11B TNFRSF13B TNFSF9 TNK2 TNRC18 TNS2 TOMM20 TOP6BL TP53BP1 TP53BP2 TP53I11 TP53TG5 TPK1 TPM4 TPRG1L TPST1 TRADD TRAF5 TRDN TRIB1 TRIM13 TRIM32 TRIM36 TRIP10 TRIP4 TRMT44 TRNAU1AP TRPA1 TRPM2 TRPV3 TSKU TSPAN12 TTC39B TTN TUT4 TVP23C UBAP2 UBE2B ULK2 UNC50 UPK1B USB1 USP2 USP53 USP54 VAMP5 VAMP8 VANGL1 VCAM1 VIPR1 VIPR2 VPS37B VWA3B VWF WARS1 WFDC2 WNT3 WSB1 WT1 WTIP XKR8 YPEL5 ZAP70 ZBTB10 ZBTB42 ZC3HAV1 ZCWPW1 ZDHHC12 ZDHHC2 ZDHHC21 ZDHHC4 ZFP36 ZIC2 ZNF260 ZNF28 ZNF296 ZNF319 ZNF343 ZNF350 ZNF514 ZNF521 ZNF558 ZNF592 ZNF614 ZNF701 ZNF730 ZNF737 ZNF792 ZSCAN22 ZSCAN25 ZSWIM4 ZSWIM5

Column: 125_2018_4612_MOESM3_ESM.xlsx-DE-Gene_name
Caption: was negative for all contrasted stages, the gene was assigned to iPSCs (ESM Table **5**)  (XLSX 627 kb)
Genes (995): AADAT ABCC4 ABCD4 ABHD11 ABHD3 ABITRAM ACKR3 ACOX3 ACOXL ACSM4 ACSS3 ACTG1 ADAM19 ADAMTS18 ADCY10 ADD1 ADGRF4 ADGRG7 ADPGK ADPRH AFF1 AFF4 AGAP4 AGFG2 AGPAT3 AGPAT4 AIM2 AIRE AJAP1 AKAP13 AKIP1 AKNAD1 ALAD ALG1L2 AMBRA1 AMFR AMOTL1 AMOTL2 ANG ANGPTL2 ANK2 ANKAR ANKDD1A ANKRD13A ANKRD26 ANKRD6 ANO2 ANO4 AP4M1 APBB3 APC APCDD1L APLNR APLP2 APOBEC3F APOBEC3G APOC1 APOE APOL3 APOLD1 ARHGAP40 ARHGAP42 ARHGAP5 ARHGDIG ARHGEF11 ARHGEF2 ARHGEF4 ARID4A ARL4D ARL6IP1 ARL8A ARL8B ARMC7 ARRB1 ASB5 ASH2L ATF3 ATL2 ATOSB ATP11A ATP6V0E1 ATP6V1D ATP8B1 ATPAF2 ATXN7L3B AVEN AXIN2 B3GNT2 B3GNT4 B4GALNT3 B4GALT4 BACH2 BAG3 BATF3 BCAP29 BCAR3 BCL7C BDKRB2 BHLHE22 BHLHE40 BIK BLOC1S6 BMP2 BMP4 BMP7 BMPR2 BNIP3 BRF2 BRME1 BRSK1 BSPRY BST2 BTBD6 C13orf42 C16orf46 C1QTNF1 C1QTNF4 C1orf115 C21orf91 C2orf92 C3 C8orf48 CA2 CABS1 CACHD1 CACNA2D4 CALCR CAMKK2 CAMKMT CAP2 CAPN12 CAPN13 CAPNS1 CASP7 CAVIN3 CBLN3 CC2D1B CCDC102A CCDC141 CCDC167 CCDC170 CCDC171 CCDC177 CCDC63 CCDC71L CCDC81 CCDC90B CCDC92 CCDC97 CCKBR CCL2 CCNG1 CCNO CCPG1 CD300E CD63 CD70 CD80 CDC42EP1 CDH2 CDH20 CDK17 CDKN1B CDKN2C CDRT4 CELF2 CELSR1 CEP19 CEP192 CEP55 CEP70 CEP89 CER1 CERS5 CFAP36 CFAP410 CFAP95 CFLAR CHD3 CHFR CHST14 CLDN11 CLDN16 CLEC14A CLMP CLN8 CLTB CLVS2 CMTM3 CNGA4 CNNM4 CNTNAP2 COL13A1 COL23A1 COL4A3 COL4A4 COL5A1 COL5A2 COL6A1 COL6A2 COL8A1 COLEC12 COMMD8 COXFA4L2 CPD CPZ CRABP2 CRB3 CRIPTO CRX CSGALNACT2 CSRNP1 CTBS CTDSP1 CTF1 CTSV CWC27 CXCR4 CYB5R2 CYGB CYP26A1 CYP27A1 CYP3A43 DAAM1 DAB1 DACT2 DBNDD2 DCAF5 DCAF6 DCLK3 DCPH1 DCTN1 DDHD1 DDIT4L DENND2B DENND5A DERA DGAT2 DIABLO DIO3 DIPK1A DISC1 DLC1 DMBX1 DMRTA2 DNAJB2 DNAJC1 DNAJC15 DNAJC28 DNAL4 DOCK3 DPCD DPY19L3 DRC11 DRD1 DSCAM DTNA DTWD2 DUSP10 DUSP4 DYNC1I1 DZANK1 EBF3 ECM1 EFCAB14 EFCAB8 EFHD2 EFNA5 EGF EHHADH EID3 ELMO1 ELMOD2 ELOVL2 EMB ENPEP ENSA ENTPD4 ENTPD6 ENTPD7 EOMES EPB41L4A EPCAM EPHA2 EPHB3 EPSTI1 ERBB4 ERICH2 ERVH48-1 ERVW-1 ETS2 ETV3 ETV3L EYA1 EYA2 FAM167A FAM171A2 FAM174B FAM177A1 FAM184A FAM20A FAM89A FBN3 FBXO10 FBXO34 FBXW4 FERMT2 FES FGF10 FGF17 FGF20 FGF8 FHIP1B FJX1 FKBP9 FLNB FLVCR1 FLVCR2 FMN2 FNDC4 FOXG1 FOXH1 FOXI1 FOXI2 FOXN4 FOXQ1 FPGT FREM1 FREM3 FRS3 FSCN1 FSHR FST FUOM FUT2 FUT8 FZD5 FZD8 GAB1 GAB2 GADD45B GADD45G GALNT10 GALNT17 GAPT GARIN1B GAS2L1 GATA6 GATM GDNF GET1 GID4 GJA1 GLCCI1 GLCE GLIPR2 GLRX GLT1D1 GM2A GMPR GNAL GOLGA8A GOLGA8B GPA33 GPATCH11 GPC6 GPM6A GPR108 GPR135 GPR137 GPR151 GPR161 GPR183 GPR37 GPR39 GPR75 GPR78 GPSM2 GRAMD1B GRB10 GREB1 GREM2 GRIK3 GRIN3B GRIP1 GRM2 GRN GRP GSC GSTO1 GTF2H5 HACD1 HAS2 HDAC5 HEBP2 HEMK1 HIGD1A HLA-DRB1 HLX HMGA2 HOMER2 HOXD13 HS1BP3 HS6ST1 HSBP1L1 HSPA1L HTR1E ICOSLG IER3 IFITM1 IFITM3 IFT43 IFT70A IGFBPL1 IKZF5 IL17RA IL18R1 IL1A IL33 IL33R IL7R INPP4A INPP5E INPPL1 IPCEF1 IQCH IQCK IRS2 ISG15 ISG20 ISM1 ITGA5 ITGA8 ITGA9 ITGB3 ITGB5 ITPKB ITPRID1 ITPRIPL2 JAK2 JAKMIP3 JCAD JKAMP JOSD2 JUND KANSL1L KCNE2 KCNF1 KCNG1 KCNH8 KCNK1 KCNK12 KCNV2 KCTD15 KIAA0825 KIFC3 KIT KLF11 KLF5 KLF6 KLF7 KRAS LAMA4 LAPTM4A LAPTM4B LCA5 LCA5L LCMT2 LDLRAD3 LEFTY1 LEFTY2 LGALS12 LGR5 LHFPL2 LHX9 LIMS2 LMBRD1 LMCD1 LMF2 LMLN LMNTD1 LOX LRAT LRATD2 LRIG3 LRIT3 LRRC2 LRRC3 LRRC8B LRRN1 LY6E LYPD2 MACROH2A2 MAGI3 MAML3 MAN1A2 MANEA MANF MAPK10 MAPK7 MARCHF11 MARCHF3 MATN3 MBD1 MCC MCCC1 MCF2L2 MDGA2 ME2 MEIS3 MEPCE MERTK MFAP3L MFAP4 MFSD11 MGMT MGST2 MIXL1 MLYCD MOBP MOK MRAP2 MRPS6 MSH4 MSR1 MSRB2 MTUS1 MVB12A MXI1 MYADM MYCT1 MYL4 MYL5 MYL6 MYL7 MYL9 MYLK3 MYO1B MYOCD MYORG MYRIP NBL1 NCR1 NCSTN NDEL1 NDRG4 NEBL NECAP2 NECTIN2 NEDD9 NEK7 NETO2 NFAT5 NFATC1 NFKBIA NHLH2 NIPA1 NKIRAS2 NMRK1 NODAL NOG NOL3 NOTCH3 NOTUM NPAS1 NPC2 NPIPB4 NPIPB5 NPL NPPB NRG1 NRP2 NRTN NSUN3 NT5DC3 NTN1 NTN4 NUDT4 NUDT4B NXN NXPH4 OBSCN ODAD2 OLFML2A OPRL1 OPTN OR52A1 OR5P2 OTX2 OVCH2 OXTR P3H2 P4HA1 PACS1 PAG1 PALLD PAN3 PAQR5 PAQR7 PARD3 PAX7 PAX9 PBX2 PCDH10 PCP4L1 PCTP PDCL3 PDE10A PDIA2 PDLIM5 PDLIM7 PDP1 PDYN PDZK1 PDZRN4 PERP PFKL PGAP1 PGLS PHACTR2 PHF23 PHF24 PHOSPHO1 PICALM PIGQ PIK3CB PIP4K2C PIP5K1B PKHD1 PKHD1L1 PKM PKP2 PLAAT5 PLAC9 PLAUR PLCD1 PLCE1 PLCG2 PLCXD3 PLEKHG2 PLEKHM3 PLOD2 PLPP1 PLPP4 PLRG1 PLSCR1 PLSCR4 PLXNA4 PMEPA1 PMP22 PNPLA3 POMGNT1 POPDC3 POTEC PPARGC1A PPFIBP1 PPIC PPM1K PPM1M PPP1R16A PPP1R16B PPP1R21 PPP1R3B PPT2 PRDM1 PRDM11 PRDX5 PREX1 PRIMA1 PRKCQ PRLR PRMT2 PRND PRSS51 PSMD9 PTGES3L PTGFR PTGR1 PTPRD PTPRM PXDN PXYLP1 PYCR2 RAB17 RAB18 RAB25 RAB6D RAD54L2 RADIL RALB RAP2A RASSF8 RBKS RBM20 RBM24 RBMS1 RCOR3 REEP4 REP15 RFXANK RGMA RGMB RGS16 RGS8 RHOBTB3 RHOC RHOD RHPN2 RIBC2 RIOK3 RIPK2 RNF11 RNF125 RNF130 RNF152 RNF170 RNF19A RNF215 RNPEPL1 ROR2 RPRM RPS6KC1 RRAGC RRP9 RSPRY1 RTKN RTN4RL1 RUFY1 RXRG S100A13 S100A16 S100Z S1PR3 SACK1H SACM1L SALL4 SAMD3 SDC3 SDCBP SEC14L2 SEC22A SEL1L SEMA3A SEMA3E SEMA5A SEMA5B SEMA6D SERAC1 SERHL2 SERINC3 SERPINB9 SERTAD3 SETD7 SFRP1 SGSH SH3BGR SH3BP4 SH3BP5 SH3PXD2A SH3RF1 SHB SHE SHISA2 SHISA6 SHISAL2A SHISAL2B SIX3 SKIDA1 SLC13A3 SLC16A13 SLC16A3 SLC16A5 SLC1A1 SLC1A2 SLC22A15 SLC25A24 SLC25A29 SLC25A48 SLC26A11 SLC2A14 SLC2A3 SLC34A2 SLC35A3 SLC35F3 SLC35F6 SLC36A1 SLC36A2 SLC38A7 SLC39A8 SLC3A2 SLC46A3 SLC49A4 SLC4A2 SLC5A9 SLC6A1 SLC6A20 SLC71A2 SLC7A5 SLC9A9 SLFN5 SLU7 SMAD2 SMARCD3 SMG6 SNX14 SNX16 SNX25 SNX7 SOCS2 SOCS3 SORCS1 SOX10 SOX17 SOX18 SOX30 SPATA2L SPATA6 SPMIP4 SPPL2A SPRED2 SPRING1 SPRY2 SPSB1 SPSB2 SRC SRGAP2B SSUH2 ST3GAL2 ST3GAL5 ST6GALNAC2 ST8SIA1 ST8SIA4 ST8SIA6 STAC3 STC1 STEAP1B STRN3 STT3B STX3 STX5 STX8 SUCO SULF2 SUMF2 SUPT7L SWT1 SYNE3 SYNM SYS1 SYT10 TAGLN TAGLN2 TBC1D12 TBC1D9 TBL2 TBR1 TBXAS1 TCHH TCN2 TCP11L1 TCTN3 TDRD7 TENM4 TESC TGFB1 TGFB1I1 THBD TIGD2 TIMP3 TIPARP TLE2 TLK2 TM9SF1 TMED4 TMEM106A TMEM107 TMEM116 TMEM123 TMEM131 TMEM134 TMEM150C TMEM179B TMEM185B TMEM200B TMEM219 TMEM221 TMEM229A TMEM234 TMEM250 TMEM260 TMEM35B TMEM38B TMEM43 TMEM50B TMEM63A TMEM74 TMEM87B TMEM88 TMPRSS11E TMSB10 TMTC1 TNC TNFAIP8 TNFRSF11B TNFRSF13B TNFSF9 TNK2 TNRC18 TNS2 TOMM20 TOP6BL TP53BP1 TP53BP2 TP53I11 TP53TG5 TPK1 TPM4 TPRG1L TPST1 TRADD TRAF5 TRDN TRIB1 TRIM13 TRIM32 TRIM36 TRIP10 TRIP4 TRMT44 TRNAU1AP TRPA1 TRPM2 TRPV3 TSKU TSPAN12 TTC39B TTN TUT4 TVP23C UBAP2 UBE2B ULK2 UNC50 UPK1B USB1 USP2 USP53 USP54 VAMP5 VAMP8 VANGL1 VCAM1 VIPR1 VIPR2 VPS37B VWA3B VWF WARS1 WFDC2 WNT3 WSB1 WT1 WTIP XKR8 YPEL5 ZAP70 ZBTB10 ZBTB42 ZC3HAV1 ZCWPW1 ZDHHC12 ZDHHC2 ZDHHC21 ZDHHC4 ZFP36 ZIC2 ZNF260 ZNF28 ZNF296 ZNF319 ZNF343 ZNF350 ZNF514 ZNF521 ZNF558 ZNF592 ZNF614 ZNF701 ZNF730 ZNF737 ZNF792 ZSCAN22 ZSCAN25 ZSWIM4 ZSWIM5

Column: 125_2018_4612_MOESM3_ESM.xlsx-GT-Ensembl_ID
Caption: was negative for all contrasted stages, the gene was assigned to iPSCs (ESM Table **5**)  (XLSX 627 kb)
Genes (581): ABCA1 ABCA4 ABCC12 ABHD5 ACADL ACADSB ACOX2 ACP3 ACSF2 ACVR1B ADAM28 ADAMTS10 ADAMTS12 ADAMTS6 ADAMTSL5 ADCY7 ADD3 ADM5 ADRA1B AGAP3 AGER AGL AGRN AHNAK AJM1 AKAP19 ALDH2 ALDH6A1 ALPK2 AMBN AMDHD2 AMN ANGPTL4 ANK3 ANKDD1B ANKMY1 ANKMY2 ANO10 APELA APOM ARB2A ARHGAP18 ARHGAP24 ARHGAP28 ARHGAP29 ARHGEF15 ARID3A ARRDC3 ARSB ARSG ATOH1 ATOH8 ATP10B ATP13A4 AZU1 B4GALT1 B4GALT7 BAMBI BCO1 BCR BFSP1 BIN1 BIRC2 BMP5 BMP6 BMPER BPIFB1 BPNT2 BRD8 C11orf65 CA4 CADPS2 CALHM2 CALHM5 CARNS1 CASD1 CBFB CBLB CBX7 CCDC102B CCDC183 CCDC74B CCDC80 CD163 CD200R1 CD244 CD34 CDC42EP4 CDK5RAP2 CEP135 CEP162 CERS6 CES3 CGB7 CHRD CHST3 CHST9 CITED2 CKM CLCN2 CLCNKB CLDN19 CLEC2L CLN3 CNTNAP1 COCH COL11A2 COL18A1 COL19A1 COL27A1 COL4A1 COL4A2 COL9A2 CPN1 CPS1 CPSF1 CRACD CREB3L3 CREBRF CRYM CSAD CST1 CST4 CTIF CTSH CTSL CUBN CUL9 CYP27C1 CYP2D6 CYP4X1 CYP4Z1 D2HGDH DAB2 DAB2IP DDX47 DENND11 DENND2C DIO2 DKK1 DLEC1 DLX4 DNAJC6 DNMBP DOCK8 DOK4 DOK6 DPY19L1 DPY19L4 DPYD EBLN2 ECHDC2 EFEMP2 EFHD1 EFNA1 EFS EGFLAM EMID1 EMILIN2 ENTREP2 EPHA6 EPHB2 EPOR ESRRG ETNPPL EVC EVX1 EXT1 FADS6 FAM171A1 FAM20C FARP1 FBLN2 FBN2 FBXL20 FCSK FGD6 FGFR1 FGFR3 FGFR4 FGFRL1 FIGNL1 FLRT3 FMO2 FMO4 FOLH1 FOLR1 FOXC1 FRMD4A FRRS1 FRS2 FRY FSAF1 FURIN FYB2 FZD4 GABPB2 GAD1 GALC GALE GAMT GAS2 GAS6 GASK1B GATA2 GATA3 GATA5 GBP4 GET4 GGACT GGCX GGT1 GJB4 GLI4 GLIS1 GLUL GLYATL1 GLYATL2 GPER1 GPR107 GPR132 GPR55 GPRIN2 GPSM3 GRB14 GRB7 GREB1L GRHL3 GRINA GRK1 GRK5 GTPBP8 GXYLT1 GXYLT2 HAAO HBE1 HCAR1 HEXIM1 HEY2 HGF HHIPL2 HLA-B HNF1B HNMT HPD HSPG2 HTR1D ID1 ID2 ID3 ID4 IER5L IFI16 IGDCC4 IGF1 IGFBP3 IGFBP6 IGFL4 IHH IL23A ITGB2 ITIH5 ITLN2 ITPKA KANK1 KANK2 KAT14 KAZALD1 KCNC4 KCNK10 KCNN1 KCNV1 KCP KDM7A KEL KIAA1328 KIF7 KITLG KLF1 KLF12 KLF15 KLF2 KLHL14 KLHL24 KLK11 KPNA1 KRI1 KRT19 KRT222 KYNU LAMA1 LAMB1 LCN15 LEF1 LFNG LGALS2 LGI2 LGR4 LIFR LIME1 LOXL1 LPAR5 LRP5 LRRC32 LRRC75B LRRK2 LRRTM4 LTK MAMDC4 MAP2K5 MAP7D1 MARCHF1 MB MELTF METAP1D MGAT3 MGAT5 MRC2 MSX2 MTARC1 MTERF4 MUC6 MXRA8 MYO3B MYO9A NADK2 NALF1 NDRG2 NEK2 NEO1 NKX2-3 NKX2-5 NPY NR1D2 NRCAM NRG2 NRXN3 NSMAF NSMCE3 NTF3 NUMA1 NYNRIN OAF OR51Q1 OTOF OTOGL OTX1 OVOL2 OXER1 P2RX2 PABPC4L PAMR1 PAPLN PAPSS1 PAQR6 PAX2 PCBD1 PCDH17 PCMTD1 PCMTD2 PCSK6 PDXDC1 PEG10 PGF PIK3R1 PITX1 PJVK PLA1A PLA2G6 PLIN4 PLIN5 PLLP PLPP3 PLPPR3 PLXDC1 PMM1 POC1B PODN POFUT1 POGLUT1 POLI PON2 PPARG PPFIBP2 PPM1F PRKAB2 PRKCD PROB1 PROS1 PRRG4 PSTPIP2 PTCD1 PTGDS PTK2B PTPN13 PTPN5 PUS10 PXK R3HDM2 RAB11FIP2 RAB3IL1 RABL6 RALGPS2 RAP1A RASL12 RASSF10 RBP5 RDX REEP6 REL RFFL RGS2 RGS5 RHBG RILPL2 RMND1 RNASEL RNF217 RNF24 RORA RPAIN RSPO3 RUBCNL RWDD3 RYR3 S100A1 S100A10 SALL1 SAMD11 SAXO6 SBSPON SCAND3 SCN7A SELENBP1 SEMA3G SEMA4G SERPINE2 SETD1B SFXN4 SGCE SH3GLB2 SHD SHF SIRAL2 SKA1 SLA2 SLC10A4 SLC13A5 SLC17A1 SLC22A2 SLC22A3 SLC23A1 SLC23A3 SLC25A18 SLC25A45 SLC26A2 SLC28A2 SLC29A3 SLC37A4 SLC39A2 SLC39A4 SLC39A5 SLC40A1 SLC41A3 SLC49A3 SLC60A2 SLCO1C1 SLCO2A1 SLF2 SMAD1 SMAD6 SMAD7 SMAD9 SMAGP SMARCAD1 SMLR1 SMTNL1 SNX24 SOAT2 SP5 SP6 SP8 SPDEF SPON2 SRARP SSBP3 SSC4D ST3GAL1 STK38 STYXL2 SUMF1 TAC3 TAC4 TAOK3 TBKBP1 TBX2 TBX20 TBX3 TCEA2 TCEA3 TFCP2L1 THOC5 THSD1 TJP3 TLE5 TLN2 TM6SF1 TMEFF1 TMEM109 TMEM135 TMEM141 TMEM150A TMEM54 TMEM82 TMEM98 TMPRSS13 TMPRSS2 TMPRSS9 TMT1B TNFRSF11A TNFRSF19 TNFSF13 TNFSF4 TNNC1 TPD52L1 TPPP2 TRIM11 TRIM17 TRIM45 TRMT10A TRMT9B TRPC4 TRPM6 TRPV4 TSPAN10 TSPAN14 TSPAN3 TSPAN9 TTC17 TULP4 TXNRD3 TYRO3 UBALD2 UBXN8 UPK3A USP50 VASN VAX1 VCAN VEGFA VEZT VILL VPS13B VPS36 WASHC1 XYLB YAP1 YJU2B YPEL3 YTHDF1 ZAR1 ZC3H14 ZFP36L2 ZMIZ1 ZNF124 ZNF276 ZNF468 ZNF552 ZNF600 ZNF611 ZNF621 ZNF740 ZNF761 ZNF765 ZNF768 ZNF808 ZNF813 ZNF83 ZNF888 ZNRF2 ZSCAN12

Column: 125_2018_4612_MOESM3_ESM.xlsx-GT-Gene_name
Caption: was negative for all contrasted stages, the gene was assigned to iPSCs (ESM Table **5**)  (XLSX 627 kb)
Genes (581): ABCA1 ABCA4 ABCC12 ABHD5 ACADL ACADSB ACOX2 ACP3 ACSF2 ACVR1B ADAM28 ADAMTS10 ADAMTS12 ADAMTS6 ADAMTSL5 ADCY7 ADD3 ADM5 ADRA1B AGAP3 AGER AGL AGRN AHNAK AJM1 AKAP19 ALDH2 ALDH6A1 ALPK2 AMBN AMDHD2 AMN ANGPTL4 ANK3 ANKDD1B ANKMY1 ANKMY2 ANO10 APELA APOM ARB2A ARHGAP18 ARHGAP24 ARHGAP28 ARHGAP29 ARHGEF15 ARID3A ARRDC3 ARSB ARSG ATOH1 ATOH8 ATP10B ATP13A4 AZU1 B4GALT1 B4GALT7 BAMBI BCO1 BCR BFSP1 BIN1 BIRC2 BMP5 BMP6 BMPER BPIFB1 BPNT2 BRD8 C11orf65 CA4 CADPS2 CALHM2 CALHM5 CARNS1 CASD1 CBFB CBLB CBX7 CCDC102B CCDC183 CCDC74B CCDC80 CD163 CD200R1 CD244 CD34 CDC42EP4 CDK5RAP2 CEP135 CEP162 CERS6 CES3 CGB7 CHRD CHST3 CHST9 CITED2 CKM CLCN2 CLCNKB CLDN19 CLEC2L CLN3 CNTNAP1 COCH COL11A2 COL18A1 COL19A1 COL27A1 COL4A1 COL4A2 COL9A2 CPN1 CPS1 CPSF1 CRACD CREB3L3 CREBRF CRYM CSAD CST1 CST4 CTIF CTSH CTSL CUBN CUL9 CYP27C1 CYP2D6 CYP4X1 CYP4Z1 D2HGDH DAB2 DAB2IP DDX47 DENND11 DENND2C DIO2 DKK1 DLEC1 DLX4 DNAJC6 DNMBP DOCK8 DOK4 DOK6 DPY19L1 DPY19L4 DPYD EBLN2 ECHDC2 EFEMP2 EFHD1 EFNA1 EFS EGFLAM EMID1 EMILIN2 ENTREP2 EPHA6 EPHB2 EPOR ESRRG ETNPPL EVC EVX1 EXT1 FADS6 FAM171A1 FAM20C FARP1 FBLN2 FBN2 FBXL20 FCSK FGD6 FGFR1 FGFR3 FGFR4 FGFRL1 FIGNL1 FLRT3 FMO2 FMO4 FOLH1 FOLR1 FOXC1 FRMD4A FRRS1 FRS2 FRY FSAF1 FURIN FYB2 FZD4 GABPB2 GAD1 GALC GALE GAMT GAS2 GAS6 GASK1B GATA2 GATA3 GATA5 GBP4 GET4 GGACT GGCX GGT1 GJB4 GLI4 GLIS1 GLUL GLYATL1 GLYATL2 GPER1 GPR107 GPR132 GPR55 GPRIN2 GPSM3 GRB14 GRB7 GREB1L GRHL3 GRINA GRK1 GRK5 GTPBP8 GXYLT1 GXYLT2 HAAO HBE1 HCAR1 HEXIM1 HEY2 HGF HHIPL2 HLA-B HNF1B HNMT HOMEZ HPD HSPG2 HTR1D ID1 ID2 ID3 ID4 IER5L IFI16 IGDCC4 IGF1 IGFBP3 IGFBP6 IGFL4 IHH IL23A ITGB2 ITIH5 ITLN2 ITPKA KANK1 KANK2 KAT14 KAZALD1 KCNC4 KCNK10 KCNN1 KCNV1 KCP KDM7A KEL KIAA1328 KIF7 KITLG KLF1 KLF12 KLF15 KLF2 KLHL14 KLHL24 KLK11 KPNA1 KRI1 KRT19 KRT222 KYNU LAMA1 LAMB1 LCN15 LEF1 LFNG LGALS2 LGI2 LGR4 LIFR LIME1 LOXL1 LPAR5 LRP5 LRRC32 LRRC75B LRRK2 LRRTM4 LTK MAMDC4 MAP2K5 MAP7D1 MARCHF1 MB MELTF METAP1D MGAT3 MGAT5 MRC2 MSX2 MTARC1 MTERF4 MUC6 MXRA8 MYO3B MYO9A NADK2 NALF1 NDRG2 NEK2 NEO1 NKX2-3 NKX2-5 NPY NR1D2 NRCAM NRG2 NRXN3 NSMAF NSMCE3 NTF3 NUMA1 NYNRIN OAF OR51Q1 OTOF OTOGL OTX1 OVOL2 OXER1 P2RX2 PABPC4L PAMR1 PAPLN PAPSS1 PAQR6 PAX2 PCBD1 PCDH17 PCMTD1 PCMTD2 PCSK6 PDXDC1 PEG10 PGF PIK3R1 PITX1 PJVK PLA1A PLA2G6 PLIN4 PLIN5 PLLP PLPP3 PLPPR3 PLXDC1 PMM1 POC1B PODN POFUT1 POGLUT1 POLI PON2 PPARG PPFIBP2 PPM1F PRKAB2 PRKCD PROB1 PROS1 PRRG4 PSTPIP2 PTCD1 PTGDS PTK2B PTPN13 PTPN5 PUS10 PXK R3HDM2 RAB11FIP2 RAB3IL1 RABL6 RALGPS2 RAP1A RASL12 RASSF10 RBP5 RDX REEP6 REL RFFL RGS2 RGS5 RHBG RILPL2 RMND1 RNASEL RNF217 RNF24 RORA RPAIN RSPO3 RUBCNL RWDD3 RYR3 S100A1 S100A10 SALL1 SAMD11 SAXO6 SBSPON SCAND3 SCN7A SELENBP1 SEMA3G SEMA4G SERPINE2 SETD1B SFXN4 SGCE SH3GLB2 SHD SHF SIRAL2 SKA1 SLA2 SLC10A4 SLC13A5 SLC17A1 SLC22A2 SLC22A3 SLC23A1 SLC23A3 SLC25A18 SLC25A45 SLC26A2 SLC28A2 SLC29A3 SLC37A4 SLC39A2 SLC39A4 SLC39A5 SLC40A1 SLC41A3 SLC49A3 SLC60A2 SLCO1C1 SLCO2A1 SLF2 SMAD1 SMAD6 SMAD7 SMAD9 SMAGP SMARCAD1 SMLR1 SMTNL1 SNX24 SOAT2 SP5 SP6 SP8 SPDEF SPON2 SRARP SSBP3 SSC4D ST3GAL1 STK38 SUMF1 TAC3 TAC4 TAOK3 TBKBP1 TBX2 TBX20 TBX3 TCEA2 TCEA3 TFCP2L1 THOC5 THSD1 TJP3 TLE5 TLN2 TM6SF1 TMEFF1 TMEM109 TMEM135 TMEM141 TMEM150A TMEM54 TMEM82 TMEM98 TMPRSS13 TMPRSS2 TMPRSS9 TMT1B TNFRSF11A TNFRSF19 TNFSF13 TNFSF4 TNNC1 TPD52L1 TPPP2 TRIM11 TRIM17 TRIM45 TRMT10A TRMT9B TRPC4 TRPM6 TRPV4 TSPAN10 TSPAN14 TSPAN3 TSPAN9 TTC17 TULP4 TXNRD3 TYRO3 UBALD2 UBXN8 UPK3A USP50 VASN VAX1 VCAN VEGFA VEZT VILL VPS13B VPS36 WASHC1 XYLB YAP1 YJU2B YPEL3 YTHDF1 ZAR1 ZC3H14 ZFP36L2 ZMIZ1 ZNF124 ZNF276 ZNF468 ZNF552 ZNF600 ZNF611 ZNF621 ZNF740 ZNF761 ZNF765 ZNF768 ZNF808 ZNF813 ZNF83 ZNF888 ZNRF2 ZSCAN12

Column: 125_2018_4612_MOESM3_ESM.xlsx-PF-Ensembl_ID
Caption: was negative for all contrasted stages, the gene was assigned to iPSCs (ESM Table **5**)  (XLSX 627 kb)
Genes (638): A4GNT ABCB10 ABL1 ACSL1 ADAMTS1 ADAMTS19 ADAMTS7 ADCK5 ADGRG6 ADM2 AJUBA AK3 AKR1D1 ALG9 ALPK3 AMDHD1 AMHR2 AMMECR1L ANKRD42 ANKRD50 ANTXR1 ANTXR2 APBA2 APOA2 APOB ARAP2 ARHGAP10 ARHGAP26 ARHGEF16 ARID1A ARL15 ARL4C ASNS ATAT1 ATF5 ATF7 ATP2B1 ATP7B ATXN1L AUTS2 B3GALT6 B3GLCT B4GALNT4 B9D2 BAZ1A BCAS3 BCHE BCL2L11 BCL6 BCL7A BCL7B BCL9 BLTP3A BMF BPHL BRD1 BRD10 BRI3 BRPF3 C19orf18 C1RL C1orf198 C20orf202 C20orf204 C2CD2 C5 C6orf163 CABLES2 CACNG6 CAMK1 CAMK2D CAPN14 CASP10 CASP2 CASP6 CAV2 CAVIN4 CBX8 CCDC125 CCDC142 CCDC17 CCDC85C CCNG2 CCNI CCNJ CCNL1 CCNL2 CD47 CDAN1 CDC42EP3 CDHR3 CDKN2AIP CEBPB CGA CGN CHAC1 CHAMP1 CHMP4A CHMP6 CHRNA10 CKB CKMT2 CLCF1 CLIC5 CLIP1 CNTF CNTNAP3B CPAMD8 CRAMP1 CREB3L2 CREBBP CREM CRISPLD2 CRPPA CRY2 CSF3R CSMD3 CSRNP2 CTNS CTSB CTXN1 CYTH1 CYTH2 DACT1 DAP DBR1 DCBLD1 DCHS1 DCUN1D2 DCUN1D3 DDAH2 DDHD2 DDIT3 DERL2 DGAT1 DGCR8 DHRS3 DHX32 DLG5 DMRT2 DNAJC16 DOCK9 DOT1L DPYS DRC8 DSC2 DSP DTX4 DUSP5 DVL3 DXO DYNC1LI2 DZIP1L EDEM1 EDIL3 EDNRA EEF1AKMT1 EEIG1 EFNA2 EFNA4 EFNB2 EGLN2 EHD1 EIF1 ELAPOR2 EML1 ENO3 EPC1 EPC2 EPHA4 EPHB6 ERF EXO5 EXOC3L4 EXOC6 EXOSC6 EXPH5 F2 F2R F7 FAM107B FAM181B FAM193A FAM193B FAM3B FAM53B FAM89B FBLN7 FBXL14 FBXW5 FBXW8 FCER1G FCHSD2 FHIP2A FIGNL2 FIZ1 FKRP FLACC1 FMO5 FMOD FN1 FNDC3B FOSL2 FOXA1 FOXA2 FOXA3 FOXP1 FOXP4 FRAS1 FRAT1 FREM2 FXR2 FZD2 GABRB1 GAL3ST4 GATA4 GCC1 GCNT3 GDF11 GHR GLIS2 GPCPD1 GPSM1 GRAP2 GSTA2 GTF2IRD2 GTF2IRD2B GUCY1A1 GZF1 H1-0 HAPLN1 HELQ HERC3 HERPUD1 HES1 HHAT HHEX HHIP HIC2 HIPK2 HLA-DPB1 HOMER3 HOXA1 HPN HS3ST3B1 HSD11B2 HSF2 HSF2BP HUNK IDH2 IFNE IFRD1 IFT57 IGF2R IGSF11 IGSF9 IKZF4 IL17D IL6ST INAVA ING3 INTS15 IP6K2 ISL2 ITGA11 ITGAV JDP2 JUP KANSL3 KAT6A KCNIP4 KCNK2 KCTD8 KDM6B KHDRBS2 KIAA0232 KIAA1958 KIF13B KIF26B KIF27 KLB KLF3 KMT5A LANCL2 LDLRAD4 LEPROT LIN52 LIN54 LIPG LPA LPAR2 LPIN2 LRCH1 LRP12 LRP2 LRRC41 LRRC4C LRRFIP2 LTBP1 LY6G6C MACO1 MACROH2A1 MAML2 MAP3K8 MAP4K4 MAPK8 MAPKAPK2 MARCHF6 MARVELD2 MAU2 MBD3 MBD6 MDK MECOM MED13 MED13L MED17 MEF2A MEF2C MEIS2 MEX3A MEX3B MEX3D MFSD6L MFSD8 MIDN MIER3 MMP14 MNT MORN1 MPND MRPL53 MSI1 MSI2 MTCL2 MTTP MYBPC3 MYD88 MYO6 NBEAL1 NBPF1 NCOA5 NCOA6 NEU1 NF1 NFE2L2 NFKBIL1 NID1 NINL NIPAL2 NKAPD1 NKX3-1 NME6 NPIPA5 NR2F2 NR4A1 NR4A2 NRDE2 NRGN NRL NUAK1 NWD2 NXF1 OBI1 OCLN ODC1 OLFML2B ONECUT2 OSGEP PAH PAIP1 PAOX PAQR9 PARD6G PATZ1 PBRM1 PCDH8 PCGF1 PCGF3 PCYT2 PDE11A PDE1B PDGFRA PER2 PGAP3 PGBD2 PHACTR1 PHC2 PHETA1 PHF10 PHF20L1 PHLDB1 PHLDB2 PIK3C2B PIK3R3 PKIG PLAC8L1 PLAGL2 PLCG1 PLEKHA6 PLEKHH1 PLEKHO1 PLG PLK2 PLPP6 PLXNA1 PLXNB1 PLXNB2 PNRC1 POFUT2 POGK PPP1R15A PPP1R18 PPP6R2 PRCP PRKD1 PRKRA PROM1 PROSER2 PRR22 PRSS1 PRSS16 PRTG PSAPL1 PSKH1 PSTK PTGIS PTP4A1 PXMP2 RABGEF1 RAI1 RANBP9 RARA RARB RBM48 RBM4B RBMS3 RESF1 RFNG RFX2 RGPD8 RGS12 RILPL1 RING1 RIPPLY3 RNF122 RNF208 ROBO2 RP9 RTL6 RXRA S1PR2 SBK1 SCAF8 SCMH1 SEMA4C SERPINA11 SERPINB1 SESN2 SESN3 SFT2D3 SFXN2 SGF29 SGK3 SH3BP2 SH3RF2 SH3YL1 SHBG SHOX2 SIAH1 SIX5 SKAP2 SLC16A4 SLC35B2 SLC35E2B SLC47A1 SLC66A2 SLC6A16 SLC6A9 SLC7A11 SLC7A7 SLCO5A1 SMC3 SMO SMOX SNCAIP SNTB1 SNX31 SOCS6 SOSTDC1 SOWAHB SOX11 SOX21 SOX4 SPATA6L SPATA7 SPHK2 SPMIP5 SPOCK2 SPSB4 SPTBN5 SPTLC3 SRCAP SSH1 ST6GALNAC1 ST8SIA2 ST8SIA3 STAG1 STAM2 STK17A STK31 SYCP2 TBL1XR1 TBX1 TCAIM TCF7 TCF7L2 TEAD1 TEAD2 TEF TEPSIN TES TESK2 TET3 TGFBR1 TGFBR2 TGIF2 THSD7B TIAM1 TIGD3 TIGD5 TLE3 TMC7 TMEM100 TMEM127 TMEM144 TMEM222 TMEM237 TMEM44 TMEM64 TMEM94 TOB1 TOX3 TP53I3 TRABD2B TRAM2 TRIB3 TRIOBP TRMO TRPC3 TSC22D1 TSHZ2 TST TSTD2 TTC3 TTC6 TUBB4A TXNDC11 UBA7 UBE2R2 UBTD2 ULBP1 ULK1 UNC13C UNC93A USP3 USP43 UTRN VAT1L VEZF1 VWA2 VWCE WDR81 WFIKKN1 XIRP1 YPEL1 YPEL2 ZBED3 ZBTB16 ZBTB17 ZBTB22 ZBTB49 ZFHX3 ZFPM2 ZFTA ZKSCAN2 ZKSCAN8 ZNF140 ZNF154 ZNF180 ZNF184 ZNF214 ZNF222 ZNF232 ZNF250 ZNF254 ZNF268 ZNF286A ZNF358 ZNF408 ZNF43 ZNF440 ZNF443 ZNF445 ZNF454 ZNF48 ZNF506 ZNF513 ZNF516 ZNF518B ZNF543 ZNF554 ZNF565 ZNF570 ZNF582 ZNF606 ZNF627 ZNF628 ZNF660 ZNF664 ZNF689 ZNF703 ZNF710 ZNF713 ZNF747 ZNF764 ZNF777 ZNF784 ZNF799 ZNF823 ZNF846 ZNF892 ZNRF1 ZSCAN16 ZSCAN29 ZSCAN5A ZSCAN9 ZSWIM6
